Gene lists read by software from the paper's tables and supplementary files (Rummagene). Names were converted to human gene symbols, whatever the organism studied; row order is not kept.

Genes (242): LRMDA, TEKT2, XYLT1, GGT5, SYNE2, HIPK3, VCAN, CXCL12, ADH1C, MMP9, FNDC11, SDK1, TACSTD2, PHOSPHO1, AKNAD1, GFRA1, NEFL, ATOH8, PTK6, AFAP1, FST, AASS, TFAP2A, KCND2, BAMBI, HLA-B, MDN1, PTPN13, ADGRG6, FLNB, CHRM3, TMEFF1, USF3, EBF2, HYAL1, ZNF81, KRTAP1-1, PLA2G15, IMPG1, STARD8, CHD9, NIN, FAM169A, TMEM132B, SH2D3C, CROCC2, FGF9, PLP1, ZSCAN23, GCKR, FER1L6, HRNR, OLFM4, SLFN5, IRX4, RUNX3, KRTAP1-5, GARIN5A, LXN, CAPG, HUNK, LINGO2, CAMK2B, EDNRB, WFDC1, PDE9A, AGTR1, SLC6A6, SEMA6B, CFD, XPNPEP2, GFPT2, BIRC6, SPP1, HCAR1, MYCBP2, RAPH1, LRRC15, STRN, ACTC1, KITLG, A2M, SPON1, NRIP1, PNPLA3, RTL3, TENM4, FBLN2, RAC2, LGR5, HSPB3, CNTN3, POLR2L, ABCA9, PENK, CMC4, FGF12, LRP1B, TSPAN8, CLDN20, NEB, PRG4, C7, OASL, GUCY1A2, DSC2, SHPRH, EPHA7, APOE, IFIT1, CCER2, SEC14L5, HNF4G, CRYBG3, CNTNAP3, NID1, PNLIPRP3, C3orf80, CBLN4, ADCY8, HSPB7, ABCA1, NLGN4X, POC1B-GALNT4, PHLDB2, ISG15, PDIA5, FOXL2, IL6ST, RARRES1, FAM20A, MMP16, BDP1, CCDC85B, EBF4, PELI2, GMFG, ABCA8, PPM1L, NCR3LG1, PRKDC, MEOX1, P2RY1, RELN, INMT, EMB, MAP3K21, TPR, VGLL3, KLHL11, HAND2, C1QB, LIN7A, NFAT5, CHL1, CHODL, PTGFR, ASIC2, TAOK1, MCF2, TET3, KCNA1, SLAMF8, JPH2, NBEAL1, LIF, EMX2, FAM167A, FLG2, CELSR2, MKLN1, KANTR, LHX9, PSG5, IL33, CD79A, WSCD2, LIFR, TRHDE, PDGFD, FRMD4A, HMCN1, USP37, DOCK11, SLC14A1, CASZ1, CP, CST6, MAGEA4, SEMA3E, MRPS24, SFMBT2, SFRP4, ID1, KRABD1, ZBED6, ADGRL2, SVEP1, ITGB3, RASL12, HAPLN3, RASAL2, GRIK3, IFI6, POMK, KRT16, TUBA4A, PECAM1, TET2, ANKRD36, KCNMB1, PRKG2, WDR86, VASH2, NID2, USP34, TSHZ2, GPR39, SLITRK4, NRN1, MCTP1, ITGA4, PODXL2, TMEM158, FBN2, MX1, DSP, KMT2A, RELL1, MAP10, ABCC9, ABCA6, ACE, CLDN11, ZC3H12B, RSAD2, DGKH, CACNA1H, GNG4, CLEC11A, COX17, DKK2
Column: JCMM-26-3862-s005.xlsx-IOvsIMO-Table_3_SuppInfo_The_full_list_of_DEGs_of_TLFCs_in_IO-IMO_group_via_RNA-sequencing
Caption: as Supporting Information (Data S1). The full lists of DEGs were shown in Table **S1‐3**  Table S3  Click here for additional data file

Genes (240): CHD9, PRG4, TMEM158, RSAD2, MAP10, CLDN20, MMP16, NIN, LRP1B, NID1, VASH2, SEC14L5, SPON1, CBLN4, PRKDC, MCF2, CCER2, SDK1, ABCA1, HRNR, TPR, WSCD2, FAM169A, HSPB3, XYLT1, HLA-B, KRABD1, FNDC11, PNLIPRP3, FRMD4A, GRIK3, CNTNAP3, DKK2, USP37, RELL1, PTK6, ZNF81, ACTC1, ITGA4, SLAMF8, TSPAN8, TENM4, PRKG2, RASAL2, SFRP4, P2RY1, CRYBG3, BAMBI, TACSTD2, CCDC85B, RTL3, CELSR2, DGKH, EBF2, MKLN1, PDE9A, CAPG, ZC3H12B, KRTAP1-1, IL6ST, CNTN3, KCNA1, VGLL3, CACNA1H, ADGRL2, KRT16, GNG4, NLGN4X, GFRA1, FLG2, LHX9, ADGRG6, CHODL, MAGEA4, HYAL1, ABCC9, ATOH8, PHLDB2, HNF4G, KITLG, WFDC1, KRTAP1-5, BDP1, FAM20A, CHL1, LGR5, DSC2, LIN7A, GUCY1A2, INMT, SEMA6B, WDR86, CHRM3, MEOX1, MRPS24, ITGB3, NBEAL1, FLNB, NEFL, A2M, GPR39, LINGO2, KLHL11, ASIC2, PELI2, TET2, PDIA5, HIPK3, DSP, TEKT2, MCTP1, ADH1C, RARRES1, KCNMB1, AASS, MYCBP2, ADCY8, C1QB, BIRC6, RASL12, JPH2, GMFG, RELN, PLP1, CP, PODXL2, FBN2, CLEC11A, NRIP1, KANTR, STRN, PECAM1, VCAN, CD79A, CASZ1, TET3, GFPT2, CMC4, SLITRK4, XPNPEP2, ZBED6, FGF12, SLC6A6, IL33, TMEM132B, CXCL12, TMEFF1, EMB, FBLN2, POC1B-GALNT4, RUNX3, POLR2L, MDN1, SHPRH, NEB, ANKRD36, LXN, ABCA8, TUBA4A, GARIN5A, FER1L6, DOCK11, CFD, EMX2, IRX4, PENK, IFI6, SFMBT2, EBF4, IFIT1, USP34, APOE, ISG15, FGF9, NRN1, TAOK1, PNPLA3, C3orf80, SVEP1, RAC2, TFAP2A, PPM1L, HAND2, MX1, LIF, GGT5, COX17, SEMA3E, SPP1, HCAR1, LIFR, ACE, TSHZ2, HSPB7, HUNK, EDNRB, KCND2, USF3, OASL, STARD8, ABCA6, PTPN13, C7, ABCA9, RAPH1, SH2D3C, NCR3LG1, PSG5, IMPG1, CST6, FOXL2, SYNE2, NID2, MMP9, HAPLN3, NFAT5, EPHA7, AGTR1, SLC14A1, OLFM4, FAM167A, GCKR, KMT2A, CLDN11, CROCC2, LRRC15, POMK, ZSCAN23, PLA2G15, PDGFD, PTGFR, FST, LRMDA, AKNAD1, TRHDE, AFAP1, PHOSPHO1, SLFN5, HMCN1, CAMK2B
Column: JCMM-26-3862-s005.xlsx-IOvsIMO-Unnamed_12
Caption: as Supporting Information (Data S1). The full lists of DEGs were shown in Table **S1‐3**  Table S3  Click here for additional data file

Genes (2140): FGF7, KLF12, CHD6, RAB30, ASIC3, ANKRD35, RFX3, DDAH2, COL4A1, CYP26B1, ATP11B, FBN2, IGFBP5, GPX4, RBM15, KLKB1, METRN, IL32, VPS28, GOPC, CDK17, ATP6AP1, SYT1, NUDT10, MED27, NDUFA1, ACKR4, CTRB2, MIS18BP1, FAP, CD34, KAT2A, ELMO1, PAK2, SLC9C1, MTR, DCBLD2, N4BP2, TNKS2, FLOT1, GJA3, EMILIN2, ADRA2C, BRMS1, ARL10, CLIC4, KCNH1, DYNC1H1, MRPS34, LATS1, SOX4, DPM2, WDR27, FMOD, TRAF2, CFAP57, ADGRL3, SHROOM2, PPP1R7, ZZZ3, SLC16A7, TNFSF9, CYS1, SCAF11, MALSU1, CFH, ZNF24, VWA8, PHIP, PSMB4, OAS1, PLAC9, PELI2, SNAI1, CHD7, ERBIN, NINJ1, SYNM, JUND, LYPD6, HSPA1B, MRPL34, CKB, LAMA3, TAS2R31, FOXL2, PSMB10, SLITRK6, IL17RE, UNC5C, CHLSN, NMB, ARNT2, C2CD4B, NEK6, HEBP1, HLA-C, PSMB6, ZSCAN29, ZMYM2, SMC1A, SEMA3F, RASEF, OST4, ITIH5, EML4, KLHL4, GOLGB1, MAP3K9, GBP4, PCNX1, IDUA, KITLG, CCL8, ASAP2, ZSWIM4, CLCN3, GTF2H5, MVD, USP37, TENM4, SCARF2, TMEM175, MRM3, ZFR, BRINP1, TEC, IPMK, CDIPT, PLCXD2, PSME4, HSPB6, PAX6, IL6, AGL, CNTNAP3, USP54, ARHGAP28, MATCAP2, BIRC6, THBS2, ASXL2, PRKAG3, ELN, ZNF358, AMZ1, HLA-F, MRPL51, OLFML1, TBXA2R, SLC27A3, HCLS1, EGFL7, CENPX, OAS3, HOMER2, CEMIP2, ST8SIA4, SLC50A1, NRP1, STAP2, ECM1, NDUFA11, RAPGEF5, ACSS3, KIF26B, MIEN1, ST6GALNAC4, CTSL, SLAMF8, MYBPH, NID2, LEPR, MMP1, NDNF, S100A6, CCDC22, IKZF2, CALD1, MGARP, ECH1, UQCRQ, MMAB, PDE11A, FMNL2, COL10A1, ZNF81, TAFA5, THBS1, CRYBG3, ETHE1, HHIPL1, USP47, PHPT1, KCNA4, AAMDC, SLC25A28, PSMB8, NDUFS7, CAMSAP2, RIPOR2, FRS2, TUT4, SNRPD2, SKAP2, NDUFB1, TIMM17B, XRN1, MT1A, DYNLL1, DENND3, FCRLB, CEP250, COX7A2, BCAT2, ANKRD9, RGS11, CMTM4, RNF144A, MLPH, ATP5MG, PIKFYVE, LAMTOR5, NUBP2, NRG1, SYNPO, MSX1, RASSF8, RFX7, SLC25A1, TPPP3, SORL1, SRI, TAFAZZIN, RUFY3, TIMM8B, SSTR2, C1orf35, PGF, RNH1, HIPK1, TRIM47, DLEU7, DYNC1LI2, PARP10, ANO1, COX6A1, LIN7B, SSTR5, ZNHIT1, CNOT6, NQO1, ZNF891, CD7, KCNJ12, APBA2, ENDOG, CEND1, CTTNBP2, SGCA, DENND1B, PPIH, U2AF1L4, SCAND3, SYDE2, G6PC3, KCNT2, MED1, PDS5A, GSTP1, FMO1, LTBP2, MYSM1, SPICE1, PIK3C2A, TAS2R3, ALDH1L2, VAMP5, ACVR1C, ANKRD36B, PLA2G15, SERTAD1, TEDC1, LINGO1, RASA1, RAPH1, ZNF460, INAVA, IGSF23, TASOR2, PRSS36, SEMA5B, FZD4, F10, ITGB1, TANC1, MRPL14, PTBP3, PRPH, STOM, MYO1A, CCDC68, ABHD14B, TMEM204, SCAI, GRINA, ADORA1, SLC7A6, SLC6A6, CIMAP1D, LSM4, TUT7, HSPB1, NDUFAB1, LUZP2, TXNIP, CD2AP, ECSIT, RARRES2, ATXN7, TAB3, CNTF, ZSCAN16, FXYD5, IL4I1, EP400, CLEC18B, CLASP1, QSER1, MCTP1, THBD, OCEL1, CPTP, ZBED4, B3GNT8, MAP2K2, ZSCAN32, TRMT112, TXK, JUP, NCALD, NDUFB7, NKTR, VASN, TASOR, CCDC171, RSPO2, KMT2A, DACT3, DTWD2, GNG4, EMC3, HLA-G, VGLL3, MCF2L, PRRG4, GPR137, TNFAIP2, SEC24C, XPNPEP2, ARPC4, MVB12A, KANK1, CLIC2, MED6, ATP5MF, ETFB, PLEKHJ1, NFATC3, LPL, FEM1B, LEF1, ADH1B, ASPN, GTF2I, CDC42EP4, ELOB, NPPB, ATP6V1F, RC3H2, ASPM, GXYLT2, CEP295, APRT, CRIP1, SPR, TMEM219, SEMA6B, MGST3, TALDO1, PTRHD1, ZFP69B, NDUFB3, TRIL, ZNF641, SOD1, FRMD7, NIN, NRP2, HSPB8, TYMP, FBLN1, PDE4D, GIPC1, PCBD1, PURG, RGS7BP, IFIT3, SLC15A3, MATR3, STK17B, SNX21, NLRP1, MACF1, LAMTOR2, ZKSCAN1, UQCR10, BOD1L1, CAND1, SH3BGRL3, ARFGEF1, FAM168A, CERS6, PTAR1, SAXO4, STK4, PGAP1, FCGRT, MAFF, DSC3, MYG1, DNAJC16, PLBD1, NAA10, DMXL2, ATP7A, GLRX, IGFBP6, CACNA2D1, NTNG1, NAA38, MED18, CFI, MAP7, HK2, FAT3, ROR2, NFKBID, CTNND1, SLC35G2, PCDHAC2, CHCHD1, VPS13C, MYOZ2, FHOD3, SEMA3D, HM13, SIL1, TRMT2A, H2AJ, PRKG1, TNC, SCRN2, XYLT1, ZGLP1, MIOS, EMP3, MTMR4, ZNF770, SELL, SPSB2, PCDH19, ARFGEF2, H1-10, RAB34, HTR7, VSNL1, ATP13A3, ZNF699, NBDY, PDLIM3, DPP7, C1orf54, SGF29, CIMAP1B, CCS, PGP, CAMK2B, GRIK3, HUWE1, IRS1, TNFRSF11B, DHRS4L2, RPS19, HIP1, FAU, HMCN1, ISLR, ARHGAP32, RNF215, SLC66A2, APC, QDPR, RNASEH2C, BPTF, FIGN, NBEAL1, SNRPB, RAB5C, CALHM1, BBX, C11orf21, ZIC2, MPC1, RABL6, RALGAPA2, CEP57, ENKD1, TCF7L1, CSTB, PIR, FBXO32, HSD3B7, UBE4A, FRRS1, GYG2, ZFHX4, B3GALT1, MFGE8, DGKH, STING1, LAMC1, SIVA1, ZNF852, PPP4C, COMT, NFKBIA, CARD19, DYSF, KRABD2, GJA1, HLCS, AKR1C2, BMPR2, NFE2L3, FBXO41, SEL1L, MSMO1, GREM2, IGF2BP2, VAMP2, SMAD5, CYP27A1, PHKG2, SMIM29, PRKG2, PLOD2, NME4, NIPBL, APBB1IP, ITGB3, CXCL8, C21orf91, LMOD1, OSGIN1, ANKRD36C, PIGQ, PLP1, DMXL1, GCC2, STRN, SHISA4, MTLN, CAPG, ENPEP, HMG20B, MON2, MFAP3, EPHB6, LFNG, COPE, GPATCH2L, GFPT2, DLGAP1, ITPR1, SELENOO, SSTR1, CYGB, WDR86, ZSCAN12, CHPF, GSK3B, DTX2, BMERB1, POLR2H, LINGO3, ACVR2A, CDC34, VSIR, FGF17, CAVIN3, SNRNP35, GSTM5, PSMB3, LIPT1, MYLK, PHLPP2, VPS13B, TNS3, URM1, UHMK1, SNTB1, KLHDC9, MPDZ, CES1, UQCR11, ZDBF2, CYBB, ATP6V1E1, LIFR, MROH6, DBI, NPAT, POMK, RELB, TAF2, FAM174C, KCNK5, DCXR, UBALD1, MEDAG, CCDC85A, TNFSF12, PTGFR, C1orf122, ATP5IF1, RALGAPA1, ENPP2, MGST1, CPXM2, ATP6V0E1, XG, ZFAND2B, FAM171B, SCARA3, TGFB2, FZD3, HGF, PAX9, PHC3, TDRD1, CUEDC1, IQANK1, COX6C, GABRE, PTPRD, POLR2J, TP53BP1, NFKBIE, GRIK5, HERC1, SLC44A5, TIMM13, TRRAP, MRPL54, AASS, DUSP14, MGMT, LGR5, SOX18, ALDH2, ANGPTL4, SSBP4, GPX3, TBC1D4, ENTPD7, NID1, RB1CC1, HYCC1, CCDC144A, TRIP6, ECI1, CLEC11A, BAX, RPL39L, MCRIP1, PRRT1, ICE1, NXNL2, PCYT2, ATAD2B, NOL12, CDK6, SLFN5, ADAMTS12, C9, CD9, MYO5A, KIF27, ACSBG2, COL3A1, SIRT6, ZEB2, APCDD1, NUDT8, PCDHA2, TMEM60, BCL2L1, GRN, NAV3, CEP170, UBR5, PDE10A, UQCC5, EDF1, ATP6V0B, YES1, CLTB, ANKEF1, SLC4A7, MAP2K6, MT2A, BAMBI, WNK1, ANKRD30B, APOA1, NDUFS8, AKR1C3, FN1, PHLDA3, TOP2B, FHL1, PLEKHA5, TMCC3, SYP, REM1, OSBPL8, KRTAP1-1, FXYD6, SYCP2, MCC, TRAPPC2L, TPR, BRAF, MAP3K21, EIF3K, OLFM1, HLA-B, TP53I13, C7, LY6E, SOX8, CREB1, ZNF772, GPX1, CISD3, SNX13, NKX6-1, SLC43A2, PHF3, GALNT5, FNDC3A, CYP1A1, ERC1, ZFYVE16, EVA1B, SLC47A1, IFI27, MGST2, TRNP1, NBEA, IGF2, HRNR, RAC1, PALLD, SPON1, NHLRC2, LAMTOR4, WWC2, PDIA5, LPP, LIMD2, THEM6, OAS2, BRICD5, MKLN1, A4GALT, DNAJC6, CCDC102A, RABAC1, TRAPPC4, CENPF, BMP2K, PGLS, TNIK, ATP6V0D1, SAC3D1, NSD3, GAMT, NTRK2, LRRC45, ZNF292, CST3, SATB2, WRN, ZNF771, KIAA1217, SDHAF2, LRMDA, ITGA3, RNF169, RHOD, COPA, TMEM64, MAML2, ARHGAP27, TMUB1, IL13RA2, ARHGAP31, PRKDC, RO60, MVK, CBX5, ANGPT1, ATF5, CRIP3, MAP2K3, C1QTNF6, PNKD, IGSF8, TCEA2, SSNA1, TLE4, TRABD2B, BST2, SPAG7, ARHGEF12, SDF4, LMAN1, RPL32, MX1, ZNF609, TRPM7, GPR18, CCL2, ROCK1, TMC4, SKIC3, RIF1, TMEM147, ARL4C, ZNF703, COL5A2, NME3, SATB1, KRT8, GSG1L, ALDH16A1, LSM3, PTPN13, TET2, REX1BD, ZIC5, SORT1, MARCHF6, GPR161, TMEM134, PLCL1, NDUFS3, KIDINS220, C1orf115, CUEDC2, STAG2, SIX3, ZNF697, MYCT1, POLR1A, FAM20A, TRAPPC3, C20orf204, SLC26A2, IREB2, PIDD1, CHD1, COL28A1, DACT1, ITSN2, KYNU, ST3GAL6, PWWP2B, PROSER2, ABHD14A, TOMM7, AP4E1, MMP17, PFDN5, LYPLA2, PI16, NDUFS6, FBLN2, NOTCH2, C19orf53, NPR3, FBLN5, CPD, HABP4, CRYAB, TTN, PODXL, ARHGEF16, KLF4, ZNF518A, CCND2, TWIST2, TRAPPC10, PTX3, PRKAB2, INHBE, SLC3A2, MIIP, ACAP2, ENPP4, MAMSTR, HOPX, ATP2A3, CXCL5, FAM47C, PDLIM2, FGF9, APAF1, AKAP9, CCN3, DSG2, NUPR1, SNRPC, RWDD1, PAXX, ADRM1, STARD10, FRAS1, SURF2, RPS15, KIAA1549, BTBD6, SF3B5, ZMAT4, WDFY3, ITGA7, USP24, IMP3, LMLN, GSN, NPC2, FGFBP2, CCNT1, MAN1A2, TFAP2A, ROS1, MIF, JAKMIP2, ADCY7, SLC16A9, DENND11, PRICKLE1, FIS1, HLA-A, PPFIA2, NRIP1, OTUD7B, NHS, NLRP10, RPS6KA1, BNC1, BACH1, NDUFA13, COX8A, RRAD, LIMS2, DDX39A, LSM7, USP31, DOP1A, SULT1A1, CEP350, KAT6A, INKA2, FNDC3B, MRPL27, ELK4, BANF1, SLC7A1, ID3, CBLB, CDH3, EMB, VSIG8, DTYMK, B2M, RFNG, IQGAP1, ALPK3, MED14, F2RL2, TAOK1, G3BP2, LSMEM2, MAP10, TSPAN5, TNFRSF14, SEMA5A, PROCR, HDAC11, RAB11FIP1, B4GALNT2, LMTK2, COX6B1, H4C9, SNX30, LRRC8B, WFDC1, HMBOX1, SDF2, MED23, TUSC3, FABP3, TJP1, ERG, HSPE1, TSPAN3, DICER1, JOSD2, TMEM160, FKBP8, FOXO3B, CBY1, MYCL, MDFIC, ATM, JDP2, POLE4, ATP11A, ATP5MJ, CDCA7L, CDKL2, SACS, CYP4X1, THBS4, TUB, RCOR1, MRPL41, OSR1, DDRGK1, TSSK4, SLMAP, CARMIL2, CILK1, CRIP2, ABCA6, FAM91A1, CDK5RAP2, HES4, IL11RA, MYO5B, ASIC2, PIK3CA, IL6ST, RBX1, HRAS, NFKBIL1, ADAMTS17, COMMD4, RAB11B, PLEKHM3, GPR27, PRSS12, MRTFB, SIGIRR, PANK3, IFI6, IGF2BP3, NGF, OTUD4, AP1S1, AMOT, PRKCA, HTRA3, FNIP2, H2BC12, ZBTB38, CORO1B, NLGN4X, RPS6KA4, SQOR, ZNF787, CTU1, ATP8A2, TRADD, TMEM109, TMTC2, VASH2, NDUFS5, MRPS12, IRF3, PSTPIP1, RILP, CREB3L2, GABRB3, CDC42EP5, PLEKHA2, ITGA8, ZBTB39, DOCK11, SDF2L1, KMT2E, KCNA1, C12orf57, ARID1B, RPL38, FAM167B, PIM3, TENM3, DOCK9, SPSB1, SLC61A1, UBN2, PSMB5, LRP6, NAV1, ANGPT2, IER5, DYNC2H1, IRX4, ISG15, HAAO, POP7, C11orf68, FER, COPS9, IDI1, DUSP4, AUP1, SOD3, ITGA4, UBR4, ITGA2, SORBS2, KMT5B, ADCY8, ADCY2, UBL5, RPL36, SYBU, PTGIR, WDR18, DNAH10, IER3, FADS2, CD79B, METRNL, NRCAM, CRTAC1, SERINC5, ZNHIT2, SH3BP4, VCPIP1, CD81, TSPAN18, ARL2, SELENOM, RECQL, LRFN4, ATOX1, TRIP12, GABRB2, WWC1, STAC, NUDT2, MECOM, PKN2, NEDD4, SIX2, HOXB9, GSTO1, RBP1, BST1, ZNF688, AMPH, B3GNT5, KDM5B, FBXO11, SECISBP2L, BLOC1S1, SELENOW, PI15, RRAS, HLA-DOA, TEX264, GADD45GIP1, PGBD5, CH25H, RPS19BP1, SHANK2, OAZ1, CCDC51, WNT5A, PSCA, DUSP23, RARG, PDK1, DDR2, USP9X, TSPAN8, MRPL16, SYNPO2, FDXR, SFRP1, CNFN, USP32, SLC7A4, DUSP5, BBLN, ROMO1, WASHC4, MZT2B, PSPN, HINT2, BLTP3A, TMEM255A, WDR36, NREP, CYFIP2, KCNK2, POLR2G, SELPLG, ASPSCR1, CCDC158, MGAT4B, FTL, ELFN2, ITPA, RBM12B, PLA2G2A, MAP3K8, UFL1, PSME1, NOP10, ABCC6, LSM2, PRRX2, FGF12, IZUMO4, CRYM, KCTD3, KMT2C, UVSSA, ATXN1, FAM86B2, PTPRQ, SMARCC1, DYNLRB1, SMYD3, MTOR, SEC14L6, P4HA1, HIPK2, HIGD2A, EDIL3, TRIM29, ZNF892, MCRIP2, CCKAR, LNPEP, LRRC70, AKR7A2, PHACTR1, SMAD6, FEZ1, LIN7A, RTP4, QTRT1, REST, C1QTNF12, NFAM1, ATP5MK, ARSA, RALGPS2, UACA, SECTM1, TMEM205, GALNT1, RERG, AGTRAP, C1QTNF2, USP53, CDK5, LUZP1, GNG2, BAIAP2L2, ABCA1, TXN, ADISSP, LPCAT2, COX14, TAF1, H1-2, PSD3, ANKRD28, RORB, RALGAPB, VEGFA, COA3, AVL9, GREM1, GTF2A1, FRYL, ALMS1, FAM169A, KIF2A, CCDC12, IDH3B, KLHL28, KMT2D, PHYHIP, PEPD, GRK5, BRI3, CA9, OGT, RHOG, IRF7, DIP2B, TRAPPC6A, CEP290, LRP1B, ANAPC11, ADAMTS18, TMEM161A, BTAF1, TMED8, CSDC2, ASGR1, CLEC3B, ATOH8, MAPK3, LYZ, KDM5A, APOL3, S100A4, TBX3, RNF181, LRRC17, TDRD15, SERPINA1, C1orf53, BAZ2B, B3GALT4, MDN1, NPTX2, NR2C2, KCNJ2, NENF, NPDC1, CSNK1A1, NANS, ERV3-1, ANAPC16, RPUSD1, JMJD7, VCAN, SLC9A7, MPG, TLN1, NDUFB2, SELENOH, GLCCI1, PTGDS, RPLP2, GDNF, CD55, ARL6IP5, BDP1, PEMT, ZNF518B, ADAMTS14, ZDHHC17, ZNF711, FGD5, DGCR6L, CLIP1, PARP12, IL17D, SNCG, CCDC8, KPTN, PYCARD, KLF2, SEPTIN11, TSTD2, PLA2G4C, GAS2L1, DOCK7, CBR1, MYLIP, ABCA8, DTNA, RPLP1, DOCK10, MBNL1, FRMD5, UBR1, MINDY2, ZNRD2, USO1, CKLF, FHDC1, RSAD2, PSMB1, C1QB, MRPL48, CUTA, RUNX2, ZSCAN23, GNPTG, RB1, LOXL1, MMRN2, PLEKHH3, CAPS, ID1, STX1A, SURF1, GLB1L2, RASAL2, COPZ2, TTC3, TOX2, LRRC71, COMTD1, HOXB3, SCARA5, LYVE1, MRPL55, SYNJ2, C1GALT1C1, ENG, MEGF6, DPYSL3, CNOT1, ALKBH7, SHARPIN, DNAH11, PDZD8, HIPK3, DECR2, TIMM10, SNAPC2, AFAP1, SLC5A3, PRSS27, AFF4, HS3ST3A1, TMBIM1, MED13, HIF1A, ABCC9, TFAP2C, ITPR2, FLRT3, HES1, EMSY, NPAS1, AKR1B1, CLSTN2, TPGS1, HEATR1, PLA1A, KCNJ3, CHCHD10, CDK13, ZNF37A, APBB2, EPHA5, CSF2RB, UBR3, KIAA1958, CLTA, JMJD1C, RAB3IP, FBXW5, ZNF428, RGS19, CCDC88B, UBXN2B, AKAP11, CLMB, SHPRH, INSYN1, CDC42BPA, SLX9, TBCB, TRIO, NDUFB10, SBNO1, TFRC, RELN, MCTP2, TMEM222, HNMT, NR2F6, MBD3, SLC12A8, HSPA1A, BOLA1, TET3, TEAD1, TRIB2, NSD1, RPS6KB2, ZFYVE19, MSI1, KIAA0930, NECAP2, CCDC71, NCOA3, BLVRB, FASTK, TGM5, IMPG1, CA2, KCNIP4, TMEM120A, TP53I3, HSPA13, GPATCH8, MANEAL, MARVELD2, CHD9, ZNF579, MAL2, ZC2HC1C, DRAP1, FAM50A, TRPM8, ZNF580, IFFO1, LSM10, PPP2R3A, SFN, WSB1, ZNF221, RELL1, PLEKHG4, DNPH1, PSMG3, CHST1, FMN1, GNA13, ISG20, PALM2AKAP2, ACSL4, TRAF5, GALNT3, KRAS, ASH1L, COX5B, ROCK2, AFF3, PRADC1, NFAT5, NDUFB6, SLC39A3, FAT1, SYTL5, QKI, NOSIP, TFPT, DLX3, PTPN11, NDUFB11, RAMP1, HSPB7, DDX6, PGAP3, GRK3, ATP5ME, CSF1, C1QTNF3, CCDC14, CHN1, GCLC, POLK, WNT9A, IFI35, B3GALT5, CRISPLD2, NOC4L, SHISAL1, CILP2, ATRX, TBC1D8B, SEL1L3, SMC5, NUDT16L1, BRWD3, GRIN3A, MPHOSPH9, NF1, ATR, GRIK2, RICTOR, CYB5R1, C17orf107, GSG1, ISOC2, MKI67, FLG2, ZBTB34, INTU, DENND4A, ID2, LRCH2, ZBTB46, NCF2, OTUB1, PTPN4, CLIC1, TMEM141, MMP7, TMEM130, CHD4, NLRC4, S100A11, TNKS, RAP2A, TRPS1, SLC33A2, TM4SF1, EPN3, PRTG, MICAL2, MAGI1, REL, MRPS21, AOC3, B3GALNT2, SORBS3, TRIM58, CPB1, PRDM1, IFI27L2, SMCHD1, GNB2, CALHM2, CAMSAP1, DSP, UGGT2, ANKRD17, LTBP1, MGA, SLC16A2, HELZ, CCDC186, CIT, MPEG1, CYTL1, FBXO6, MAPRE3, LRRC4C, SEC24A, WTIP, CHST11, COPRS, SOWAHB, PKN3, GTF3C4, IFIT1, ALDH3A1, CLEC1A, KCNJ14, TRABD, PRR13, CHMP2A, PMEPA1, ARID2, LMBRD2, MRPL28, RPL36AL, ZNF484, SUPT4H1, PARP8, PCDH10, ZSWIM6, VSTM2L, CACNB4, ARRDC1, SH2B3, ARMC5, OXER1, ATOSA, ANKIB1, PLCD1, AP2S1, NDUFC2, DOCK4, MTCL2, CSNK2B, GRB14, NCR3LG1, TSPAN4, C19orf18, AK1, PPDPF, ZDHHC2, PSME2, TULP4, AGPAT2, ATP5F1E, ARHGAP5, TRIAP1, TSSC4, ACTC1, SLC25A36, RILPL2, PNPLA2, TCIRG1, ARHGEF10L, SEZ6L2, ZDHHC1, NICOL1, KLHDC8B, PANX1, FLNB, UQCRFS1, DCLK1, AKR1A1, ZBED6, MAP1LC3A, SPHK1, PTPA, B3GAT3, SYNDIG1, BABAM1, RNASE1, ADGRL4, OPRD1, BEX5, JUNB, RPS27L, CCDC88A, GSTM3, WDR83OS, ATP5MC1, MAGIX, UBA52, ARID1A, FOLR3, TANC2, ZKSCAN8, MTMR2, ZDHHC14, RPL28, PMVK, FAT4, RPP25, PKDREJ, PKDCC, COL11A1, SLC4A4, CIAO2B, IL22RA1, HCFC1R1, CDKL5, SPATC1L, SYNE2, POLR3K, VPS9D1, SCN1A, DDHD1, PDE4B, PLCD3, UQCC2, CFAP20, TREH, ITM2A, CBR3, EP300, RUSC1, F13A1, CASP8AP2, CLOCK, TMEM179B, ESM1, RGS16, JMY, NDUFC1, ANTKMT, RASSF9, AMOTL1, ZNF804A, FRMPD4, POLR1H, SLC39A4, CFAP97, MGP, ITGAV, SMC3, PRIMA1, GALK1, TUBA4A, RTL6, ACAN, NDUFB9, EXPH5, DYNLT1, POLR2K, GADD45G, MACROD1, SLC22A23, MICAL3, TMEM186, FAM81A, EFEMP2, TNFRSF25, SLC2A4RG, EFCAB11, LMAN2, TXN2, SRGAP1, UTRN, NOX4, SLCO2B1, GAN, PSMA7, TMEFF1, USP34, SLK, PPIC, ZNF275, MEGF10, SETX, PPP1R15A, ZNF414, IBSP, EBLN2, ATG2B, NCAM2, COX4I1, IER2, DES, HEPH, BAD, SERF2, BRWD1, FPR3, VKORC1, CPEB4, ANKRD36, CHODL, ADGRD1, YJU2B, LRRN4CL, HAPLN3, RANBP2, RIC1, ZNF354C, CD84, CPLANE1, EIF3G, ISY1, URB1, RANBP3L, GPR135, CCNO, CIB1, C12orf75, SRCAP, SFRP2, PTPRK, CBL, REC8, R3HDM1, CYYR1, DBX2, BLNK, ZBTB33, IRF5, TMEM258, CLTCL1, PALD1, KAZALD1, ECRG4, TPRA1, SHISA3, NDUFA2, KLHL11, SPX, ARPC1B, HLA-E, C5orf46, PCDH1, NQO2, NEDD8, CYB5R3, ERVW-1, BICD1, FGFR3, LYPD6B, FADS3, ADAP1, UBB, NHP2, ALS2CL, NUDT22, DPY19L2, IL1RAP, HTR1F, BLTP1, TENM2, KIF13B, PRDX5, CELSR2, RHBDD3, DHX58, AIP, SNAP25, CD37, RANGRF, TSPO, TRAPPC1, ANKFN1, CYSTM1, TOX, ADGRL2, RBM42, ADAM12, INAFM2, SINHCAF, STAG1, FOSL1, TSR3, KCNIP3, LAMTOR1, ARF5, MMP16, SGCG, SMG1, PEBP1, RFXANK, IFI27L1, HAND2, NLRC3, CHCHD5, NCOA2, LOC122526780, COX7A1, RGS18, KIF5A, RTN4R, HTD2, SPNS2, RESF1, CDC42EP2, TCAF1, UNC93B1, PCOLCE2, MRPL20, IFITM3, FLG, S100A10, TMEM14A, CLU, SEM1, STX17, BEX3, RND1, ANAPC1, TRIP11, MIB1, MRPL4, ADAMTS6, NALCN, PMM1, ZSCAN20, HECTD1, PCDHGB3, ZC2HC1A, IPO7, RGP1, TUBA8, TMEM208, S100A13, BLTP3B, HIVEP1, SCAND1, PDE7B, LTBP4, ARHGDIB, PRR14L, SPECC1, AURKAIP1, ACVRL1, INF2, CTTNBP2NL, LCOR, MICOS13, GUK1, DDO, DUT, FAAP20, PLEKHA8, ITGB8, STX10, USF3, MRPL11, ZC3HAV1L, IL17RC, FAM167A, NAXE, C3orf80, TSKS, ANO5, PEF1, LGMN, FRMD4A, TRIM44, COL6A3, MTCH1, TXNDC5, ZNF800, RAB27B, FLYWCH2, FOXD2, ADAMTS8, FBXL15, ROBO1, KCNJ15, DPM3, NDUFA3, RDH10, EXOSC4, GIT2, EIF3A, ZYG11B, MAN2A1, TMSB4X, VANGL2, WSCD2, TM2D2, CTU2, P2RY1, PHLDB2, MAP3K2, KIF1B, LMF1, NTN1, EPHA4, UROD, ABLIM1, MEIS1, GPR37, UBXN7, LMO2, SNTA1, COL4A2, TET1, LGR4, NEURL1, MARCHF1, IL15RA, POLR2L, OAF, NAALAD2, HAVCR2, NAGLU, CENPB, SCAMP3, DCTPP1, INKA1, LIMCH1, FZD8, UBC, PTPRF, SCN1B, CPS1, DOK4, PCBP3, LRBA, PTPN14, LOC122539214, AGO2, PRAP1, THOC6, CRYL1, ZBTB37, STOML1, CLDN20, ATP5F1D, LSAMP, SERPINE2, MED13L, LMX1B, BRPF3, MRPL12, MYO9A, DOP1B, FGL2, GFRA1, CYB561D2, RGS7, CCL5, ADRB2, ICAM1, LTN1, RHOC, SSR4, SCN9A, DSC2, SLFN13, SPP1, C11orf96, CDK12, SHISA5, DSE, PBRM1, TMEM54, SNCAIP, LGR6, OASL, NTHL1, ENPP5, LAGE3, KAT6B, VPS13A, NDUFAF8, CCDC85B, ALG11, ETV1, ANKH, SAMD11, RHOBTB3
Column: JCMM-26-3862-s003.xlsx-IOvsMO-Table_1_SuppInfo_The_full_list_of_DEGs_of_TLFCs_in_IO-MO_group_via_RNA-sequencing
Caption: Table S1  Click here for additional data file

Paper: PMC9279595 (part 1 of 2)
